Paper: PMC4521496
Source: Rummagene, which extracts columns of genes from supplementary tables. Genes are given as human symbols even where the study used another organism, and not in the table's order.

Column: 12885_2015_Article_1566.nxml--Unnamed_0
Caption: decreased patient survival (hazard ratio [HR] = 1.16, 95 % confidence interval [CI] = 1.0**2**)  Astrocytoma survival association with kallikrein protein expressionKLK1IntensityPercentIRKLK6KLK7KLK8KLK9KLK10
Genes (6): KLK1 KLK10 KLK6 KLK7 KLK8 KLK9
